Paper: PMC12463942
Gene lists read by software from the paper's tables and supplementary files (Rummagene). Names were converted to human gene symbols, whatever the organism studied; row order is not kept.

Column: Table1.xlsx-Table_S1-Table_S1_AP-related_target_genes
Genes (82): TNF P2RY6 STAT1 TOP1 LGALS3 CYP2F1 PTGS1 FYN PSMB9 CYP1A2 ITK GSTM1 NOX1 CHRM1 NQO2 PRKDC NFKB1 PRSS1 BLM KLF5 CAPN1 TACR2 CSNK2B GPR6 PTPN2 ACVR1B ADAM10 NFE2L2 GPR55 MARK4 TBXAS1 GBA2 TP53 TRIM24 CHRM4 CHRNA1 MMP2 ERAP1 ANPEP GSTT1 HRH3 KCNA5 MAOA PSMB1 CTSD THRA MDM4 CDC25C AKR1C2 CYP2E1 APEX1 FPR2 STING1 LNPEP NR1I2 TGFBR2 CDC25B HSD17B10 FPR1 CDK5 MAPK1 SERPINE1 NTRK3 MPO TDP1 MME GRK5 GSTP1 PSMB2 CASP6 NQO1 CACNA1B RORB HPRT1 KDM6B SLC2A1 PRCP CHRM5 TLR8 SLC6A5 CSK SAE1

Column: Table1.xlsx-Table_S1-Unnamed_1
Genes (92): CES1 MTOR STAT1 CDC25C SLC6A5 GUCY2D GRIN1 PSMB1 BLM NPR1 KLF5 BMP2K F13A1 HPSE FPR1 CFTR CTSD S1PR4 NOS2 C1S TERT PRSS1 IL1B CLK4 FLT1 ADAM10 CYP3A4 MIF S1PR3 SCN2A GUCY2C CDK1 NFKB1 GUCY2F MDM4 PTGER2 PLAU GRIA2 DPP8 SLC2A1 KLK7 CSNK2B TOP1 PIK3R1 FPR2 TRIM24 NFE2L2 METAP2 NR1I2 TYMP QRFPR PDE11A NPC1 CLK1 NR4A1 APLNR RPS6KA5 WDR5 LGALS3 GLRA1 DPP9 MAPK1 NOS3 CASP6 HSD17B10 NTSR2 XDH KNG1 CHRNB4 TLR4 APEX1 NR3C2 SPHK1 ADORA2B CDC25B PSMB9 TRPA1 RORB SCN3A EDN1 DPP7 CDK5 DOT1L TNK1 NTRK3 MELK NOX1 PTPN11 NOS1 DUSP3 CHRNA1 S1PR5

Column: Table1.xlsx-Table_S1-Unnamed_2
Genes (88): DPP9 NFKB1 CYP3A4 APEX1 CYSLTR2 NR3C2 SERPINE1 CHRNA1 PDE11A CDC25C NTRK3 TBXAS1 NOS2 DOT1L ALOX12 BLM CSNK2B GPR55 FLT1 PDGFRA KLK7 S1PR2 P2RX4 CDK1 GSK3A PIK3R1 FPR2 ZNF410 GLRA1 PSMB9 NR1I2 CLK4 S1PR5 CCNE1 AKR1C2 TLR8 GSTM1 ADORA2B TNF NTSR2 SLC6A5 TLR4 KLF5 GRIN1 CDK5 DPP8 CXCL8 ATG4B MDM4 CHRNB4 CTSD TRIM24 SFTPA1 AVPR1B SFTPA2 SCN3A MAPK1 NOS3 NFE2L2 QRFPR CDC25B CFTR AHCY PRCP DUSP3 TYMS STAT1 PSMB1 GRIA2 SAE1 GPR35 FPR1 HSD17B10 TPTE PTPN2 TOP1 HDAC5 PTPN11 CHUK PTGS2 TOP2A HPSE DPP7 CDK2 METAP2 CLK1 PTGER1 GHSR

Column: Table1.xlsx-Table_S1-Unnamed_3
Genes (92): TERT GRIN1 FCGRT NFE2L2 PTPN11 KLF5 HTR3A STAT1 AKR1C2 CDK5 GPR35 S1PR5 HS2ST1 ADORA1 TRPA1 PTPN2 DPP7 SLC6A5 CDC25B KLK5 NPC1 PIK3R1 GLRA1 SFTPC PTGER1 BLM CHRNB4 HSD17B10 HRH3 SLC35B3 BMP2K ATG4B CDC25C KDM6B PDE11A UST PRSS1 SLC35B1 PSMB9 MAPK1 NR4A1 PTGER2 METAP2 C1S TDP1 GRB2 IRAK1 CLK2 NFKB1 CLK4 TRIM24 SUOX CYP3A4 ANPEP F2R NR3C2 CYP2A6 GSK3A TLR4 ADAM10 KLK7 FPR1 RORB SCN2A DPP8 LGALS3 CXCR4 SLC9A1 ADORA2B DPP9 ID2 CACNA1B CDK1 NTSR2 NOS3 TOP1 SLC35B2 CES1 FPR2 CSNK2B CLK1 PLAU FPR3 QRFPR NR1I2 SAE1 PSMB1 DUSP3 SCN3A SLC2A1 CHRNA1 CTSD

Column: Table1.xlsx-Table_S1-Unnamed_4
Genes (102): NOS2 MME NOX1 CSNK2B SAE1 RGS4 PDE11A NR1I2 HTR2C HDAC4 RGS8 KLF5 STING1 CTSD MAPK11 UPP2 FCGRT HRH3 DCTPP1 TOP1 GPR55 TNIK CDC25B CHRM5 CTBP2 ITK DBH TDP1 GSTP1 KAT6A HDAC8 CES1 MAOB GRK5 KCNK9 CHRM4 TGFBR2 FPR2 TBXA2R PIN1 RORB CYP2E1 SCN4A FPR1 SLC22A2 GPBAR1 SLC22A3 PSMB2 KIF11 KCNA5 DUSP3 CYSLTR2 SERPINE1 SLC2A1 HSD17B10 GABRA1 TACR2 KLK5 PTPN2 PRKCG GLS CSK APEX1 HBB NLRP1 GRM5 PRKCA TRIM24 NTRK3 NFE2L2 CES2 TLR8 CDC25C ADAM10 NFKB1 CHRM1 CDK5 FYN PSMB1 ACHE TAAR1 PTGS1 ERAP1 SLC6A5 TH CACNA1B ACE CAT GBA2 DRD1 FLT1 TOP2A ANPEP GGPS1 PRCP KCNN4 TRPA1 HMBS MAOA MPI HBA2 HTR7

Column: Table1.xlsx-Table_S1-Unnamed_5
Genes (70): KDM6B PDE11A ACVR1 CSNK2A2 NOS3 NFE2L2 HRH3 PSMB2 NTRK3 TNIK NOX1 CLK2 GHSR SAE1 NR1I2 TDP1 BLM CTSD TFPI TRIM24 ADORA1 APEX1 GPBAR1 GAK ADAM10 AKR1B1 F13A1 GLRA1 NFKB1 PRCP CSNK1D CLK1 PSMB1 TERT AAK1 CDC25C ADORA2B DCUN1D1 ANPEP HDAC11 STAT1 TLR8 RORB CHRNA1 PTGER1 NR3C2 FPR2 DUSP3 CDC25B DPP8 DPP9 KIF11 CASP6 QRFPR PDE3B PSMB9 ERN1 HSD17B10 CDK5 SCN3A GRIA2 CHRNB4 HSD11B2 PTGS1 SLC6A5 KLF5 TOP1 DCTPP1 FPR1 CHRNB2

Column: Table1.xlsx-Table_S1-Unnamed_6
Genes (87): ADAM10 GPR35 CTSD PSMB9 PIK3R1 CYP2A6 HPGD NR1I2 RAB9A S1PR4 CXCR4 RXFP1 AVPR1B DPP7 ALOX12 NR4A1 NFE2L2 SLC2A1 CACNA1H KLF5 NTSR2 EPHB2 RORB PTGS2 KLK7 TYMP SAE1 MDM4 PSMB2 AURKB SCN3A FPR1 NPC1 DUSP3 CDC25C DPP8 GSK3B BLM CLK4 NFKB1 NR1H3 KDR PSMB1 KDM6B FPR2 P2RY6 TTR PTGER1 CCNE1 FLT1 SOAT1 PLAU APEX1 HSD17B10 AXL GRIN1 PTGER2 S1PR3 DPP9 PTPN2 CHRNB4 TRIM24 CHRNA1 GLRA1 CSNK2B METAP2 SLC6A5 TDP1 CASP6 CYP3A4 GRIA2 CES1 TOP2A NR3C2 NOX1 CDK1 PDGFRA CNR1 S1PR5 GPBAR1 TMPRSS6 RPS6KA6 CCR2 PDE3B MARK4 CDK5 TOP1

Column: Table1.xlsx-Table_S1-Unnamed_7
Genes (257): PSMB2 AKR1C2 KCNA5 KCNN4 DOT1L SFTPA1 ADORA2B SAE1 GUCY2F CHRM4 XDH SFTPA2 PLAU PSMB1 CACNA1B CDC25B KNG1 LGALS3 WDR5 NPC1 HDAC4 KCNK9 LNPEP NFKB1 CYSLTR2 ERAP1 PSMB9 HTR2C SLC22A2 CFTR CAT FPR2 MARK4 RXFP1 RPS6KA5 NOX1 HPSE CSNK1D RGS8 NQO2 S1PR2 CTSD GSTM1 NR1H3 CTBP2 CSNK2B ITK SLC22A3 GRIA2 HDAC5 AKR1B1 CAPN1 DPP8 TNK1 AXL GSK3B CES1 APEX1 MAOA SOAT1 GRB2 CSK CDK2 NOS1 PDE11A MAPK1 SLC35B1 KAT6A AVPR1B METAP2 RAB9A SPHK1 CNR1 PTGS1 CLK4 ID2 TACR2 PRKCA CCNE1 THRA CASP6 TYMP KLF5 CCR2 GHSR CACNA1H CXCR4 CYP1A2 KDR MTOR TBXAS1 CYP2F1 CYP3A4 NTRK3 HBB NPR1 HPGD PTPN11 GPBAR1 MELK SUOX GRM5 GSTP1 CSNK2A2 ACVR1 HDAC8 UST MAOB ERN1 GABRA1 NQO1 MIF F13A1 NR4A1 GUCY2C TDP1 GGPS1 CYP2A6 F2R DCUN1D1 TMPRSS6 TP53 CES2 GAK EPHB2 TERT TRIM24 CHRM5 HTR3A CHRM1 SCN4A GRK5 GPR55 TLR4 DCTPP1 KLK5 SLC35B3 TRPA1 CLK2 HTR7 PRKDC IRAK1 GSK3A APLNR TYMS AHCY TH DUSP3 SCN3A ACHE KDM6B S1PR3 NTSR2 HDAC11 KLK7 SFTPC CLK1 C1S PRCP MAPK11 HMBS S1PR5 MDM4 HSD11B2 CHRNB2 CYP2E1 PRKCG P2RX4 TBXA2R PDGFRA PTPN2 GPR35 CHRNA1 ACE STAT1 ALOX12 NR1I2 FYN HS2ST1 RGS4 GLS ADAM10 SCN2A MME TLR8 CHUK FPR1 GRIN1 GLRA1 ANPEP CHRNB4 TPTE PIN1 TNF SERPINE1 RPS6KA6 CDC25C BMP2K UPP2 AAK1 TAAR1 DPP7 CXCL8 GUCY2D P2RY6 TNIK SLC6A5 NLRP1 EDN1 KIF11 NOS2 GPR6 ATG4B GSTT1 AURKB TOP2A NOS3 ADORA1 RORB PRSS1 QRFPR MPI TFPI CDK5 PDE3B HSD17B10 ACVR1B STING1 FPR3 DRD1 SLC9A1 PTGER2 DPP9 MPO SLC2A1 PIK3R1 FCGRT TGFBR2 HBA2 S1PR4 SLC35B2 TOP1 PTGER1 TTR IL1B CDK1 FLT1 NR3C2 PTGS2 NFE2L2 BLM HPRT1 ZNF410 MMP2 GBA2 DBH HRH3

Column: Table1.xlsx-Table_S5-Table_S5_Correlation_analysis_of_AP-related_target_genes_and_immune_infiltration
Genes (25): ATG4B CSNK1D CDC25B MARK4 CDK1 CDC25C P2RX4 CYP1A2 SAE1 CDK2 TYMS TOP2A CYP3A4 AURKB DOT1L KIF11 GGPS1 APEX1 GLS SPHK1 MELK TRIM24 SLC2A1 HDAC5 CCNE1

Column: Table1.xlsx-Table_S6-Table_S6_Univariate_COX_analysis
Genes (18): ATG4B APEX1 CCNE1 CDK2 SPHK1 CDC25C SAE1 SLC2A1 TOP2A AURKB GLS CDC25B MELK TYMS CSNK1D KIF11 CDK1 P2RX4

Column: Table1.xlsx-Table_S7-Table_S7_qRT-PCR
Genes (8): GAPDH MELK CDC25B CDC25C APEX1 SLC2A1 ATG4B GLS

Column: Table1.xlsx-Table_S13-Table_S13_Diagnostic_genes_screened_by_three_machine_learning_algorithms
Genes (11): SPHK1 GLS CSNK1D CDK1 P2RX4 MELK SAE1 CDC25C APEX1 CDK2 ATG4B

Column: Table1.xlsx-Table_S13-Unnamed_1
Genes (8): CDC25C APEX1 CYP1A2 TOP2A CDK1 AURKB SAE1 MELK

Column: Table1.xlsx-Table_S13-Unnamed_2
Genes (9): CDK2 AURKB SAE1 CSNK1D TOP2A CDC25C ATG4B P2RX4 CDK1

Column: Table1.xlsx-Table_S17-Table_S17_Molecular_docking_analysis
Genes (7): CDC25C APEX1 CDC25B ATG4B MELK GLS SLC2A1
